Paper: PMC7131892 (part 104 of 222)
Gene lists read by software from the paper's tables and supplementary files (Rummagene). Names were converted to human gene symbols, whatever the organism studied; row order is not kept.

Column: NIHMS1554664-supplement-Sup_DataSet_4.xlsx-GO_SCZ_FB-Unnamed_41
Genes (136): ACAT1, ACVR1C, ANAPC5, APOH, APTX, ARFGEF2, ARHGAP21, ATAD5, AURKA, AXIN1, BARHL2, BAX, BET1L, BRD1, CACNA1B, CALM3, CANX, CATSPER1, CBX6, CCDC13, CCND3, CDK5, CDKN2A, CFC1, CHRNA4, CITED2, CLSPN, CNOT1, CPEB2, CPLX2, DDX25, DLG2, DNAJA3, EEF1D, EIF3E, EPHA5, EXO5, FBXL2, FBXL5, FGF8, FMNL1, FOXP1, GIT2, GLRA1, GNAQ, GNB1, GPHRA, GPR107, GRID2, GRPEL2, HDAC4, HDC, IFNA8, IFT20, IGSF22, ILK, KCNA10, KCNA2, KCNT2, KEAP1, KIF18A, KIF9, KLC1, KMT2D, LARGE2, LMF1, MAP1LC3A, MAPK15, MED1, MED30, MELK, MYL6, MYL9, MYO3A, NDUFA5, NETO2, NFKB1, NFKBIA, NLRC5, NSF, NUDT21, NUP88, OAS1, PARK7, PCDH1, PCDHB7, PHLPP1, PICALM, PIK3CG, PLCB3, PLCZ1, PLEKHJ1, POLE, POU1F1, PRPH2, PRPSAP2, PTBP3, PTK6, RAB29, RAP2A, RFWD3, RIOK3, ROPN1B, SACK1D, SACS, SETD7, SF3B1, SF3B2, SLC22A7, SLC35F6, SLC38A7, SLC6A1, SLC6A4, SLC9A5, SNAI1, SRC, STX3, SUN2, SYT4, TAF7, TBC1D10A, TEK, TEKT3, TIMELESS, TLE5, TNR, TRMT6, TRPV1, TSPAN2, TTLL10, USP42, WIPF3, YKT6, YWHAB, ZFP36L1, ZNF516

Column: NIHMS1554664-supplement-Sup_DataSet_4.xlsx-GO_SCZ_FB-Unnamed_42
Genes (134): AAMP, AARS1, ABCG2, ABHD12, ABLIM1, ACACB, ACVR2A, AGO3, AGT, AKAP9, ALKBH5, ANGPT2, ANKRD1, ANKRD27, APH1A, APLF, ARRB1, ATP2A3, ATP6V0E1, B4GALT2, BAG5, BAIAP2L2, BIRC5, BLMH, CACNA1C, CDC23, CDK5R1, CHEK1, CIT, CLTA, CST3, CWC27, DAO, DCP2, DDX25, DNAAF11, DNAH1, DOC2A, DPYD, DYNC2I1, EDEM2, ENKUR, EP400, ERC1, FBXO31, FGF9, FLT3, GBF1, GFRA3, GGT1, GJA1, GLUL, GMPS, GOSR1, GSTO1, HECTD3, HTR2A, IFITM3, IFT172, ILK, IP6K2, IRS2, JSRP1, KCNB1, KCNJ9, KCNN3, KIF16B, KIF18B, MAN2A1, MAPK3, MCRS1, MED1, MT3, MTMR4, MYL11, MYSM1, NANOS2, NBN, NCOA6, NPRL3, NPTN, NSF, OPRD1, PARD3, PARD6A, PARP4, PCDHB15, PDCD6IP, PIAS4, PIKFYVE, PLEKHM1, PLIN3, POLR2G, PPP1R9A, PRKCB, PRMT5, PSMD5, PTEN, RAB34, RAB8A, RANGAP1, RASA1, RPF1, RPL23, RPLP1, RPS11, SAT2, SCUBE3, SHANK3, SHH, SIN3A, SLC38A2, SNX8, SPEN, SRC, SRSF3, SRSF4, STIP1, STOX1, STX12, SUFU, SYNDIG1, TBC1D5, TP73, TRPS1, TULP1, TUSC3, TXNDC17, UCK2, VAMP2, VTI1A, WHRN, WRN, XPO1

Column: NIHMS1554664-supplement-Sup_DataSet_4.xlsx-GO_SCZ_FB-Unnamed_43
Genes (131): ACO1, ACTR1A, ADGRB1, AIPL1, AKAP6, APLF, AXIN1, B4GALT2, BCL2L12, BIRC5, CACNA1A, CACNA1C, CACNG7, CADM3, CCL19, CD40, CDK13, CLIP3, CNNM2, CRYZ, CUBN, CYLD, DENR, DNAJA3, DPYS, EN1, ENO1, EPHA1, FIGN, FLT1, GIP, GLI1, GLRA1, GNPAT, GOSR1, GUCA1B, HCN1, HMGA2, HOMER2, HSCB, HTR1B, ICAM1, IFNA5, INHBA, JAK1, JPH2, KAT2B, KDM2B, KDM3A, KLC1, KLF1, KLF5, KMT2A, LBX1, LFNG, LIG1, LONP1, LRP12, MAX, MCCC1, MESP1, MEX3D, MKLN1, MLH1, MORF4L1, MRPL18, MVK, MYO3A, MYO5C, MYO9B, NCOA6, NFAM1, NFKB1, NRP1, NXNL2, OSGEP, OXSR1, PDGFRB, PDSS1, PHB2, PHKB, PIANP, PIGL, PPARG, PRC1, PRKCB, PRKCE, PRPF3, PSMD8, PSME1, PUS7, RAB26, RANBP2, RIMS3, RNF13, RNF6, RPGRIP1L, RPL13A, RTF1, SCLT1, SETMAR, SHANK1, SIRT2, SIX4, SLC1A3, SLC31A1, SLC39A10, SMG5, SRSF3, STAMBP, STIP1, STX5, SYNM, SYT10, TEX101, TNNC2, TRAP1, TTBK2, TTLL6, TYW1, USP46, VAMP8, VASP, VRK1, WNT5A, XXYLT1, YTHDF2, ZC3HAV1, ZEB2, ZNF16, ZNF385D

Column: NIHMS1554664-supplement-Sup_DataSet_4.xlsx-GO_SCZ_FB-Unnamed_44
Genes (128): ABLIM1, ANKRD27, ARHGEF10L, ARL6, ATF4, ATG2A, BBS7, BIRC5, BRSK2, C1GALT1, C2CD3, CACNA1B, CACTIN, CANX, CARD11, CCT8, CDC20, CHD1, CHD5, CHD7, CMA1, CNOT7, CPSF7, CSK, CTPS1, CTSC, CWH43, DAB2, DCHS1, DDT, DGCR8, DLG2, DMPK, DNAAF4, DNAJB1, DNAJB7, DNAJC2, DNM2, DOCK4, DRD2, DYNC1I2, DYRK2, ECSIT, EHD1, ELL, EPHA4, EPHB1, ESCO2, EXOSC10, EZR, FAM20C, FBXL2, FXYD2, FZD3, GABRA2, GAL, GATA2, GLMP, GMFG, GNAI2, GPATCH2, GRM6, GSTP1, HMGCR, HOMER2, HTR2A, ID4, IFNA16, IHH, IZUMO1, JOSD1, KCNV1, KDR, KIF1A, KIFBP, KLC3, LMF2, LRP5, MAVS, MCRS1, MED1, MEDAG, MRPL18, MYH9, MYO15A, MYOM1, NEB, NFKBIA, NFYC, NOS3, NPHP4, NPPA, OSGEP, P2RX5, PINX1, PLK1, PPP1R1B, PROX1, PRUNE1, PTBP2, QKI, RAB14, RAB37, RAMP1, RB1, RFX4, RNF112, RTEL1, SLC39A5, SLC6A3, SLC8A2, SNX8, SP1, STEAP4, STX2, STX3, SUPT4H1, TICRR, TIRAP, TLR9, TOR1A, UQCRC2, VCP, XBP1, YKT6, ZFP36L1, ZMYND8, ZNF385A

Column: NIHMS1554664-supplement-Sup_DataSet_4.xlsx-GO_SCZ_FB-Unnamed_45
Genes (127): AARS1, ADAR, ADRA2A, AGO1, AP1M2, AP2M1, AP5B1, ARL13B, ARL6, ASAP1, ATF4, ATP1A4, AXIN1, AZIN2, BAG4, BCL2, CACNA1C, CALB1, CAMK2A, CARD10, CARNS1, CBX4, CCL19, CCT6B, CDC37, CDH16, CHRNB2, CHRNB4, CISH, CIT, CKAP5, CLIP2, CLTC, CNTN2, CRB3, CREB1, CRK, DAAM1, DAD1, DCK, DHPS, DLG4, DYRK1B, EIF4H, FOXN4, GAK, GNAT1, GRIA1, GRK7, H2AX, H2AZ2, HCN4, HPS6, HSF4, ICAM1, INPP4B, INSM1, ISG20, KCNAB3, KCNE3, KIF3A, KIRREL3, MAPK3, MGST2, MIS18A, MSX1, MTIF3, MTMR4, MYH7, MYH9, MYL12A, NCBP2, NDUFA10, NEDD8, NRGN, NUP62, PDGFRL, PDLIM4, PIK3C2B, PIK3R2, PIN1, PIP5K1A, PLOD3, PPP1CC, PPP1R8, PPP6R3, PTPN6, QKI, RAE1, RAF1, RAP1GAP, RBX1, RHCG, RNF11, RPL13A, SEMA5B, SLC44A5, SMTN, SNX4, SPACA1, SPI1, SRA1, STAT6, STX18, STXBP3, SUPT3H, TAB1, TEN1, TGFBR2, THRA, TIAM1, TLR9, TNP1, TNR, TOP1, TRIP4, TWNK, UBE4B, USP5, VPS33B, WAC, WNT5A, XPNPEP3, XRCC5, YTHDF3, ZFPM1, ZMPSTE24

Column: NIHMS1554664-supplement-Sup_DataSet_4.xlsx-GO_SCZ_FB-Unnamed_46
Genes (123): ACTN2, ACVR2B, ADCY3, AHCYL2, AJUBA, ALG10B, AP1G1, APCS, ARFGEF2, ASS1, ASTL, B4GALT1, BBS4, BCL2, CACNA1D, CARD8, CASQ2, CDC20, CDC42, CDH5, CLDN1, CPEB1, CSNK1G2, DAAM1, DLL1, DNAJB8, DNM1, DYRK1B, ELL3, EP300, ERBB2, EXOC2, EZR, F2, FGF9, FKTN, FZD7, G3BP1, GAB1, GABRA2, GATA2, GNAT1, GOLPH3, GPM6A, H3C13, HES1, HIP1R, HMOX1, HSP90AB1, HUS1B, IRAK3, JAK1, KCNJ11, KCNK7, KDM4C, KIF3A, KMT2A, LIN7B, LRRC59, LSM14A, MAP2K1, MAPK3, MAST1, MTERF4, MYBPC1, MYH8, NADSYN1, NANOS2, NCBP2, NCK1, NDFIP1, NDUFA2, NGF, OAZ3, PDE1B, PDGFRA, PEX19, PHKG2, PRMT1, PSMC6, PTPRS, RAD9A, RBM14, RBM25, RCHY1, RECQL5, RELB, RHCG, RND2, ROBO1, RPL11, SCAP, SCFD2, SEH1L, SETD1A, SFRP1, SHLD3, SIPA1L3, SIRT1, SLC39A8, SLC9B2, SMARCA2, SMARCAD1, SNAP25, SPACA1, SRSF7, STAT1, STUB1, STX16, SYTL3, TNKS, TNNC2, TP53BP1, TRIM9, TRPA1, TRPM3, TYRO3, UBE2G1, USP4, VAMP4, VAMP5, VAV1, ZAP70

Column: NIHMS1554664-supplement-Sup_DataSet_4.xlsx-GO_SCZ_FB-Unnamed_47
Genes (122): ACTR10, ADAP1, ADCYAP1, ALG10B, ANK2, ANXA1, APEX1, ASTN1, ATP2B2, ATP6V1B2, CACNA1C, CACNG7, CAV1, CBLC, CBX1, CCT4, CCT7, CDK2AP1, CDK5, CIB1, CLCN2, CLCN3, CLDN3, CPLX1, CTCF, CTSG, DBH, DCST1, DERL3, DPYSL2, EGFR, EGLN1, EIF2D, ERRFI1, ETF1, FCHO2, FGFR1, GALNT7, GOLPH3, GRIA1, GRPEL2, HDAC4, HSP90AA1, HTR1B, HTR2B, IFT57, JPH1, KALRN, KCNB1, KCNE1, KCNIP2, KLF2, KPNA3, LCK, LDB3, MAP3K4, MAPT, MEX3A, MGST2, MKRN1, MSH2, MTRFR, MYL6B, MYO18A, MYO18B, MYOM1, NCK2, NDUFAF2, NDUFB5, NLGN1, NLRC4, NOX4, NSG1, PBRM1, PCDH17, PCDHA7, PCDHB1, PCSK6, PDE12, PDE4D, PES1, PIK3CG, PITPNM1, POU3F2, PSMA3, PSMB5, PTPRS, RAB17, RPL5, SACK1E, SEPTIN12, SF3A1, SH3BP5, SLC39A5, SMARCB1, SMC5, SNCA, SOS1, SOX18, SPHK1, SPR, SPRY2, SRSF4, ST3GAL3, STK3, STX12, TACR1, TAF4, TBC1D5, TK2, TNFRSF10A, TNNC2, TTLL11, TUBD1, TYK2, UBE2B, UNC13B, WDR48, XRCC6, YTHDF2, YWHAE, ZEB2

Column: NIHMS1554664-supplement-Sup_DataSet_4.xlsx-GO_SCZ_FB-Unnamed_48
Genes (116): ABCE1, ABL2, AGO2, AKAP6, AKAP9, AMER2, ANKLE2, AP2M1, ASPH, B3GAT1, BAG5, BCL2, BHMT, BNIP1, CACNA1A, CACNA1D, CAV3, CCDC40, CDC37, CDK5R1, CHRNB2, CNOT7, CORO1A, CTSL, CTSV, DBN1, DDHD2, DKKL1, DLX2, DNAJB6, DNLZ, DPH2, DST, DYNC1LI2, EGFR, EHD1, EPO, ESR1, FGF6, GNA13, GNB1, GP1BA, GPI, GRIK5, GSN, HES5, HIF1A, HOOK2, HSP90AB1, HTR2B, INO80E, INTS6, IPO11, ISCU, KCNC2, KCNG2, KHDRBS3, KIF3C, LGALS1, LGMN, LSM14A, MAPDA, MCM9, MDM2, MEF2A, MYO1E, NF2, NMUR2, NSG2, NUTF2, OBSL1, P2RY1, PAIP2, PCDHB8, PDC, PFAS, PHF12, POLDIP3, POLE, PRKAG2, PRKCB, PSMD14, PTPRM, RAP2A, RNF122, RO60, RPL32, RPL34, RPS6KA2, SCP2, SERPINE2, SETD6, SHLD3, SLAIN2, SLC12A5, SLC39A6, SLC8A1, SMG7, SNU13, SPOCK1, SRSF7, STXBP3, SULT2B1, TAX1BP1, TCF4, TESK1, TNNT1, TRPC4AP, TSNARE1, TTLL5, TXN, VAMP8, VMA22, XBP1, ZMAT4, ZMYND8

Column: NIHMS1554664-supplement-Sup_DataSet_4.xlsx-GO_SCZ_FB-Unnamed_49
Genes (115): ABCB1, ADAMTS20, ADCYAP1R1, ADSS1, AKT2, ANGPT4, ARL2BP, ARPC5, ATP5IF1, ATXN1, BAX, BET1L, CADM2, CAMK1D, CASP9, CDH5, CNOT1, COBL, COL7A1, CORO1A, CPEB1, CTIF, CTSZ, DAAM2, DAB2IP, DCTN1, DDX17, DNAJB6, DYNC1LI2, ENDOG, EPB41, ERRFI1, EXOSC4, FADD, FIG4, GCA, GGA3, GMNN, GMPR, GPHN, HOMER1, HSPA8, IGSF10, ILK, INA, ING3, IREB2, KCNB1, KCNT2, KRT8, L3MBTL1, LIMK1, LRRC55, LRRK2, MAP3K12, MET, MYO1C, MYO1G, MYO3A, NEURL1, PACSIN2, PAOX, PARK7, PARVG, PCDHB10, PDPR, PGM5, POSTN, PPARGC1A, PPIB, PRKD1, PROX1, PSMA7, PSMC1, PTCH2, PTK2B, RBX1, RC3H1, RIGI, RIOX2, RNF31, RPE65, RPL5, RPS3A, SALL1, SCYL2, SEC22A, SIRT1, SIRT2, SLC11A2, SLC24A3, SLC26A7, SLC2A5, SLC30A3, SLC6A2, SLC6A3, SLIRP, SNCA, SNX20, SRSF11, SRSF4, ST3GAL4, SUFU, SYT9, TAF3, TBC1D20, TGFB1, TOR1A, TPGS1, TPM2, TRPV4, TTC5, WASL, XBP1, YIPF2

Column: NIHMS1554664-supplement-Sup_DataSet_4.xlsx-GO_SCZ_FB-Unnamed_50
Genes (117): ACO1, AKAP5, ARMC7, ARPC2, ARRB1, ATP1B1, ATP2B2, ATP5F1A, ATP6V0B, AZIN2, BIRC7, BRD7, BRSK2, CAPN3, CCDC136, CEP55, CHD7, CHEK2, CHRNB2, CLIP3, CNNM2, CPSF3, CTPS1, CTSV, DDX6, DLD, DNAJA3, DNAJB5, DSCAML1, DUOX1, EHD1, ELOVL4, EPHB6, EXD3, EYA1, FEZF2, FGF1, FGF20, FOXP2, GABRA4, GABRB1, GALNT18, GMCL1, GNA11, GPR65, H4C16, HNMT, HOMER2, HPX, HSPB1, IFT46, IL6, IRF2, JAG1, JAK1, JAK2, KCNQ5, KLC4, KRT15, LAMP5, LLGL1, LMAN2L, LRRC26, MAG, MRPS7, MYL5, MYO9B, NTRK3, OSTF1, PARK7, PCDHB14, PCYT1A, PDCD2, PDIA3, PIK3R1, PITX1, PITX3, PLXNB2, PPP2CA, PRM2, PROX1, PSMB5, PSMC1, PSMC5, PTK2B, PYGL, RASA3, RNF24, RNF38, RPL7L1, RTCB, SAXO6, SCAMP5, SMG7, SPAG16, SREBF2, STH, STX16, STXBP6, SYNCRIP, SYT12, TAB1, TAF4B, TBC1D13, TBC1D32, TESK1, TGIF2, TRPV4, TSC2, TTLL13, UBXN2B, USP34, VANGL1, VMA22, VPS29, WNT2B, YWHAB

Column: NIHMS1554664-supplement-Sup_DataSet_4.xlsx-GO_SCZ_FB-Unnamed_51
Genes (115): ABL1, ADCY5, AGO2, ANO10, ARPC4-TTLL3, ATAD1, ATP6V1G1, ATXN2, BAG1, BCL6, BLTP3B, CACNA1D, CDH4, CHRNA2, CLN5, CLTB, CNGA3, CNOT7, COG3, CRK, CRTAP, DCTN3, DDX18, DDX6, DNAH1, DNAJA4, DTX1, EEF2, EIF2AK4, EPPIN, ERBB2, FCGR2B, FGF7, GLE1, GPAM, HCN1, HECTD3, HIF1A, HPN, IREB2, KCNJ11, KIF13A, LCK, MADD, MAPK8, MSH2, MYBPHL, MYL7, MYLK3, NCALD, NCSTN, NDUFA9, NEURL1, NME6, NOTCH1, NRBP1, NUCKS1, NUDT21, P2RX3, P2RX4, PCDHB12, PHF5A, PHGDH, PIK3R3, PIKFYVE, PKD2, PRKAR2A, PRKD1, PRMT6, PSMD7, PSME2, RAPGEF3, RASA1, RMI1, RNASEL, RNF144B, RPL11, RPL7, SAMD15, SH3RF1, SIPA1L3, SIRT1, SKOR2, SLC44A3, SMOX, SNRPD2, SPATA17, SPNS2, SRMS, SRSF11, ST14, ST8SIA1, STAT2, SUN2, SUPT7L, SYT9, TADA2B, TCP11, TCTN3, TDO2, TESK1, TGFB1, THY1, TIMELESS, TMF1, TMOD2, TRDN, TRPS1, TTLL5, UBR5, UCHL5, USP6, VAMP2, WWP2, YY1

Column: NIHMS1554664-supplement-Sup_DataSet_4.xlsx-GO_SCZ_FB-Unnamed_52
Genes (109): ABHD17A, ACMSD, ADRA1A, ADRA2A, AFG3L2, ALKBH1, ARL6IP5, AXIN1, BAIAP2, BBS2, BRD1, C1QL1, CACNB2, CAMKV, CAPN2, CCDC88A, CCT4, CDH5, CNPPD1, COBL, COMMD1, COMT, CSRP3, CTSD, DLG4, DOT1L, DPYS, DUOX2, DYNLL1, EGF, EIF3H, EIF6, FGF8, FKBP1B, GABRG2, GATC, GCNT2, GIT1, GJA1, GNB2, GORAB, GOT1, HNF4A, IFNB1, IFNG, JAK2, KCNT2, KIF23, LONP2, MACROD2, MICAL1, MTPN, MYC, NEFH, NPSR1, NRP1, NTRK3, NUP43, OAZ3, OPN4, ORAI2, P2RX7, PDE6C, PDLIM1, PDPK1, PDZRN3, PFDN5, PI4KB, PLEKHA3, PPARGC1A, PPP1CC, PRXL2B, PSMA6, PTP4A1, RAB11B, RARRES2, RARS1, RBPJ, RC3H1, RFWD3, RHOQ, RIMS1, RNF121, ROPN1L, RORA, RPS6KB1, RRM1, SBK1, SIPA1, SLC12A8, SLC37A4, SLC8A1, SLPI, SMAD7, SMYD2, SNRPB, SPTBN1, STK39, SUDS3, SULF1, SYT5, TNRC18, TOM1L2, TP63, TREX1, TRIB3, UBR5, UNC5D, ZNHIT6

Column: NIHMS1554664-supplement-Sup_DataSet_4.xlsx-GO_SCZ_FB-Unnamed_53
Genes (110): ACAT2, ACTR1A, AGO3, AKAP5, AKAP8, ANK3, AP2A2, ARRDC3, ASF1A, BCAS3, BLOC1S4, BRAP, CADM1, CALM3, CAPZA1, CASP2, CATSPER2, CDKN2AIP, COBL, CPSF3, DBN1, DISP1, DPH7, DRC5, ENY2, EPHA4, FBXO31, FBXO7, FKBP2, FURIN, FXR1, GATA3, HECW2, HES2, HIF1A, HSP90AA1, IDE, IFT81, IGF2BP3, IMPDH2, ISG20, KCNJ11, KCNJ9, KIF16B, KIF20B, KMT2B, LMF1, LRRC4, LRRK2, MAIP1, MAN1A1, MAP2K6, MAPK10, MAPT, MAT2A, MYH9, NECTIN2, NFASC, NFKBIA, NOP53, NOS1AP, NPY, NR4A2, NRG1, NUBP2, ORC4, P2RX3, PFDN2, PHF24, PHKG1, PHLDA3, PIK3R3, PIP5K1A, PIWIL1, PPP1R1B, PPP3CB, PRORP, PTGS2, PTK2, PTK2B, PTPN6, RB1, REPS1, RMDN2, RPTOR, RUNDC3A, SATB1, SHANK3, SHC3, SIRT1, SLC39A4, SLC39A5, SLC40A1, SMARCB1, SNAP25, SNCA, SORL1, SOX9, ST20-MTHFS, STK24, STX4, SYT5, TP53BP2, TRPV1, UNC13A, USP14, USP35, WASL, WDR93, XPO5

Column: NIHMS1554664-supplement-Sup_DataSet_4.xlsx-GO_SCZ_FB-Unnamed_54
Genes (103): ACOT7, ACTA2, ADGB, AMER3, ANAPC7, ANKRD1, ANKRD26, ARHGEF2, ARNT, B3GAT2, B4GALNT3, CACYBP, CAMKK2, CDK5, CIRBP, CLASP2, CLTC, CRY2, DAB2IP, DDX24, DHFR2, DISC1, DLG4, DNER, DST, EIF3M, ENG, ERC1, ERRFI1, FASTKD4, FBL, FGF23, FSCN3, GABRB1, GDPD1, GLE1, GOT1, GTF2H1, HAX1, HMOX1, HRAS, HSPD1, KCNA1, KIF11, KIF21A, KLC1, LIFR, LIMS1, MAPK1, MED1, MINK1, MITF, MORF4L1, MRPS7, MYBPH, MYO1A, MYO5A, NDUFB10, NFASC, NODAL, NOP56, OPN5, OSBPL8, P2RX2, PANK2, PCDH9, PICALM, PIK3C2B, PRDM14, PSME2, PTK2B, PTPN2, RAE1, RGCC, RNF125, RNF185, RNF34, RPTOR, SCAMP3, SCN11A, SCN5A, SLC12A4, SLC22A3, SLC35B1, SLC39A12, SMAD4, SNAP25, SPHK1, SPTBN1, SRF, SRSF5, STAM2, STIL, STUB1, STX1A, TBC1D19, TCF3, TJP1, TNPO2, TUBG1, UBASH3B, UBE2I, VAMP2

Column: NIHMS1554664-supplement-Sup_DataSet_4.xlsx-GO_SCZ_FB-Unnamed_55
Genes (105): AAR2, ADAM10, ARHGDIA, ATG7, AZIN1, BBS4, BCL7B, BRD8, CACNA2D1, CAMKK2, CD244, CDK5R1, CDK5RAP1, CHRNA6, CUL4A, CXCL12, DDX4, DHX32, DISP1, DNAI1, DOC2B, DTX2, ELMOD1, EP300, EPHB2, FGF6, FOXO3, GAK, GLRX3, GRAMD4, GRK4, H4C16, HCN1, HMOX1, IREB2, ITGAV, ITPKB, ITPR2, KDM4C, KIF17, KIF3B, KRT5, LGMN, LRRK2, MAN2A1, MARCHF9, MAX, MKKS, MYH11, MYO5A, MYO5B, N4BP1, NARF, NDRG4, NLGN1, NSRP1, NUMB, NUP43, NYAP2, PACSIN3, PCDHB13, PDE1A, PDS5A, PIGZ, PIH1D1, PIK3R2, PKD1L1, PPME1, PRKCI, PSMA7, PTPN11, RAB5A, RAN, RHBDL1, RPS3, RTN4, RYR3, SAMSN1, SCD, SCN9A, SCRIB, SEC16B, SETDB1, SHQ1, SLC4A2, SMARCE1, SNAP25, SNCA, SNX17, SNX18, SOD1, STAU1, SULT1E1, SYT11, TAF5, TNFAIP3, TRIAP1, TRIM46, TTC21B, USP31, WASL, WNT5A, XPO1, XPO5, ZC3H14

Column: NIHMS1554664-supplement-Sup_DataSet_4.xlsx-GO_SCZ_FB-Unnamed_56
Genes (103): ABI2, ACIN1, ACTR5, ACVR1C, ALG12, ALKBH1, ANXA2, AP2A1, ARHGEF1, AXIN1, BAZ1A, CACNA1H, CACNB2, CAPN10, CATSPER3, CBR4, CCT6A, CDHR4, CDKN1B, CHRNA5, COPA, CRH, CTSH, CXADR, DHX30, DIS3, DNAJB6, DTNA, EPHA4, EPHB2, EXOC4, FSCN3, GLI2, GPI, GRIN1, HIF1A, HNRNPK, IFIH1, INSIG2, INSR, JAKMIP1, KIF14, KIF2B, KRCC1, LRP4, MAPK8, MAPKAP1, MKKS, MOB4, MYBPC3, MYH1, MYH7, NCOA5, NIPBL, NPRL2, NUP50, NUP85, PDGFC, PELI2, PFN1, PIM3, PKD2L1, PKLR, POLR3G, PSKH1, RAB14, RBFA, RHOJ, RRAGA, RTN4, RUNX2, SACK1D, SCRIB, SEC31A, SECISBP2L, SFXN5, SLC25A38, SLC7A7, SMTNL1, SNCA, SNTB2, SSRP1, ST8SIA4, STAT1, STEAP2, SYT4, SZT2, TAB1, TBC1D14, TBC1D20, TCP1, TECR, TKT, TOM1L1, TRIM35, TTBK1, TTK, UBR5, UCHL3, UCP1, UPP1, ZFP36, ZRANB3

Column: NIHMS1554664-supplement-Sup_DataSet_4.xlsx-GO_SCZ_FB-Unnamed_57
Genes (101): AAAS, ABL2, ACTR8, ADAP2, ADGRB3, APEX1, ARFGEF2, ARPP21, ATG16L1, ATM, C1QTNF1, CATSPER2, CDK5, CENPE, CHGA, CLDN8, CLGN, DCTN1, DLG4, DNAH7, DPH3, DPYD, DRD2, EGFR, ENY2, EP300, FGF21, FHOD3, GALNT1, GID4, GLI3, GORASP1, GTF2H3, HBEGF, HSPA2, KRAS, LDLRAP1, LRRTM2, LYAR, MAPK8, MMP24, MOB4, MTAP, MYH3, MYL6, MYO1F, NDUFS6, NEK9, NKX2-2, PARK7, PCDH18, PCK1, PIERCE1, PIK3CA, PIK3R1, PLCG1, POLK, PPARGC1A, PPIB, PPP2CB, PPP2R2A, PRG3, PRMT7, PTPN11, RARB, RGS7, RIGI, RIPK2, RTKN, SCN4B, SENP5, SFRP1, SLC25A19, SLC25A37, SLC6A4, SLC9C2, SMARCA4, SRC, SRI, STAT1, STRN, STUB1, SYT11, SYT3, SYT6, TEC, TEKT5, TOB1, TOP1, TP53RK, TPH1, TRIM37, UNC13B, UNK, USP14, USP18, USP8, VAPA, VCP, WLS, YY1

Column: NIHMS1554664-supplement-Sup_DataSet_4.xlsx-GO_SCZ_FB-Unnamed_58
Genes (101): ACTB, ANAPC11, ARHGAP17, ARHGAP21, BCL11A, CAPRIN1, CAPZA1, CBX5, CCDC136, CELF3, CENPA, CENPW, CHEK1, CHRNB2, CLK4, CNNM4, COPS5, DLL1, DNAJB13, DOC2B, DRD2, DRD3, EGFR, ELMOD3, EPB41, EPHB3, FAP, FRG1, GGT5, GLIS2, GNGT1, GOLPH3L, HRAS, IFNA16, IL1R2, IPO11, IQCF1, IRF7, JSRP1, KATNAL1, KCNG2, KCNJ3, KLC1, KLHL2, LCN2, LRRK2, MAS1, MBD2, MEIS2, MFHAS1, MOGS, MSH2, MYH15, NDUFB9, NEK6, NEK8, NFATC4, NIP7, NPHP4, PABPN1, PDGFRA, PIK3R2, PIP5K1A, PLAT, PLCD1, PPARGC1A, PPAT, PRDX3, PRKAB1, PSPH, PTPRT, RBBP6, RELCH, RGS8, RIOK3, RNF40, RPL13A, RPL30, RPS6KA5, RPS6KB1, SCN11A, SEC24B, SEC61B, SGTA, SIX4, SLC25A23, SLC27A1, SMAD7, SNAP25, SOS1, SRSF12, STRN, STX11, STX12, TGFB1, THRA, ULK4, XPO5, YWHAB, ZBTB16, ZMAT3

Column: NIHMS1554664-supplement-Sup_DataSet_4.xlsx-GO_SCZ_FB-Unnamed_59
Genes (98): ACTR5, ADAM17, ADGRB3, AKAP9, AP2A2, ARK2C, ASIC2, ATP1A1, BAIAP2L2, BMP6, CARD11, CCND1, CCND3, CD46, CDK2, CHRM3, CHUK, CNOT12, CRYAB, DESI2, DOCK10, DYRK2, EPHA4, F10, FOXH1, FOXO1, FRG1, GALNT3, GGT1, GRIK5, GRIN1, HAS1, HAX1, HEATR3, HIF1A, IFIT1, IL16, IL1R1, IL5, IL6R, INPP5K, INTS6, INVS, JAM3, KHDC4, KIF2B, LAMTOR1, LAPTM4B, LHB, LZTS2, MYO10, MYO3A, NAA40, NAPEPLD, NCK1, NDUFC2, NECTIN2, NTRK2, NUP85, OPN1SW, OSBPL2, PAX2, PDIA3, PINK1, PLK3, PLXNB2, POU4F2, PPIA, PSMA6, PSMD7, PTK2, PTK2B, PUM1, RAB11A, RAB11FIP5, RBMS3, RPH3A, SCN9A, SERPINE2, SERPINF1, SESTD1, SH3PXD2A, SMDT1, SNX19, SOS1, SPHK1, SRP54, ST6GAL2, STAT1, STX6, SYMPK, TEKT4, TIGAR, TMEM38B, TMOD1, TOM1L1, VAV2, ZNRF4

Column: NIHMS1554664-supplement-Sup_DataSet_4.xlsx-GO_SCZ_FB-Unnamed_60
Genes (99): ABHD17C, AGT, AKR1C2, ATP6V1E1, ATP8A2, BAZ2A, BBS5, BCL2L11, CARD8, CCL19, CCT8, CDC42BPA, CDK5R2, CHRNA5, CKB, CLTC, CNN3, COL1A1, CSRP3, DAB2IP, DCHS2, DHX9, DNAL1, DRD3, DTNA, EGFR, EHMT1, EIF2S1, EPHA10, EPHA4, ERRFI1, FCER1G, FGF1, FKBP1C, GCH1, GHRHR, GRB2, GSN, HAAO, HMGA2, IFNA10, KIF16B, KIF5A, KLF10, KLHL2, LRP1, MACF1, MARCHF4, MYL2, MYO1D, MYO9B, N4BP1, NFKBIA, NMT1, NOSIP, NT5M, NUP188, OPRD1, PANX1, PDPN, PIK3C2B, PNN, POR, POU4F1, PSMC1, PTN, RNF17, RP1, RPL8, SCN5A, SEM1, SGTA, SHANK3, SHC1, SKAP1, SLC25A1, SLC25A28, SMCP, SNTB2, SOS1, ST3GAL5, STXBP1, SUDS3, SUFU, SUMO1, SYMPK, SYNE1, TEX14, TLR2, TP73, TRPV6, TTK, TWF2, USB1, USP31, USP42, USP45, WNT5B, WRNIP1

Column: NIHMS1554664-supplement-Sup_DataSet_4.xlsx-GO_SCZ_FB-Unnamed_61
Genes (95): ACTG1, ADORA1, AIPL1, AKAP5, ALDH7A1, ARHGEF2, ATP2A2, ATP5F1D, BIRC5, BLK, CATSPERB, CCNYL1, CCP110, CCT2, CD40, CDC73, CDK5RAP3, CHRNB2, CNTN2, COP1, COPB1, CSGALNACT1, CSNK1A1, DHRS4, DNAJC19, DTD1, DYNLL2, FARSA, FBXO45, FOLR2, GCK, GGTLC2, GPD1L, GRIA1, GSN, HPN, HSD17B7, IHH, INTS9, ISG15, JMY, KAT2B, KCNAB3, KCNB1, KL, KMT5A, KNL1, LATS1, LPXN, MAPK8IP1, MERTK, MSH6, MVB12A, MYBL2, MYO1E, NDRG1, NDRG4, NFATC4, NFKB1, NME1, NOP53, OSBPL1A, P2RX4, PADI2, PCDHB11, PDCD6IP, PDE6B, PDGFRB, PLCH2, PRDX6, RAB38, RARB, RC3H1, RFTN1, RNF8, SEC61B, SELENOS, SEM1, SENP1, SFXN2, SIPA1L2, SIRT1, SLC31A1, SMO, STAMBP, STX17, SYK, SYVN1, TLR2, TMEM214, TRAK2, TRPV4, WASL, YTHDF1, ZNF385A

Column: NIHMS1554664-supplement-Sup_DataSet_4.xlsx-GO_SCZ_FB-Unnamed_62
Genes (97): ABL1, ACTR2, ACVR2B, ADNP, AGO4, APOA1, ARPC3, ATCAY, BMF, BMP7, BTRC, CDC123, CDK5R1, CEBPG, CHRNA10, CHRNB4, CREBL2, CRY2, CSF2, CTNNAL1, DMC1, DNAH3, DNAJB4, DNM2, EFNA5, ENKD1, ERLIN1, EXOC4, FBXL2, FCHSD2, FER, FXR1, GIP, GNAT2, GNB2, GSK3A, HOOK1, HSCB, HSPE1-MOB4, IFNA2, IGF2BP3, INPP5E, KCNK7, KIF2C, KLB, MAP6D1, MGME1, MUC1, MYPN, NCF1, NEFM, NME2, NOP53, NR1H2, NRG1, NUP210, NUP88, P2RX3, PARK7, PCDH8, PCDHGA1, PDIA3, PER2, PIAS2, PMPCB, POP1, PPARG, PRPF6, PTBP2, RAB11FIP2, RAB11FIP3, RAB3GAP2, RCC1, RFTN1, RPL26, SERPINE1, SETD9, SH3GL1, SLC51A, SLC6A5, SLC9B1, SMDT1, SNX21, STAC3, STEAP2, STK32B, STRA6, SYTL2, TGFBR2, TMEM59, TOR1A, TRPV4, TTBK2, UBR3, USP22, VEGFA, ZAP70

Column: NIHMS1554664-supplement-Sup_DataSet_4.xlsx-GO_SCZ_FB-Unnamed_63
Genes (93): ADCY3, ADIPOQ, AP2M1, ARAP3, ARFGEF2, ARID1A, ARPC3, ARRB1, ASAP2, ATG4C, ATP13A2, BABAM1, BAG4, BOLL, BRD8, BRIP1, BRPF1, C12orf76, CASP2, CBLC, CCT3, CHTF18, COL1A1, CRNKL1, DAG1, DAPL1, DDC, DNAJC5, DNAL4, DYNC1I1, DYNC1LI1, EDEM3, EFEMP1, EPCAM, EPHB4, EPS8, ERBB4, FBXW4, FCER1G, FOXA1, GABBR2, GNB3, HAND2, HCK, HTR2B, IFNA1, INTS10, IREB2, KCNQ5, KLC3, LEO1, LLGL1, MARCHF1, MEOX2, NDUFS2, NEK4, NRXN2, NUP210, PCDHA9, PDGFRA, PHACTR1, PHB1, PIK3AP1, PLEKHG2, PMEPA1, PPARG, PPP3CB, PRKD1, PSEN1, PTPRE, RAN, RANBP1, RP1, RPL29, SAG, SLC12A4, SLC3A2, SLC8A1, SLC8A2, SLC9B2, SORL1, SRPK2, SYK, TACR3, TMOD3, TNFAIP3, TNNC1, TP73, TXN2, USP7, VAMP1, WDR91, ZNF365

Column: NIHMS1554664-supplement-Sup_DataSet_4.xlsx-GO_SCZ_FB-Unnamed_64
Genes (95): ACTR10, ACTR2, ACVR1, ADAM2, ADAR, AGTPBP1, ANXA2, AP2A1, ARG1, ATAD1, ATP6V0D1, BANK1, BCL11A, BCL6, C5, CAMK1D, CAPNS1, CAV1, CHRNA1, CITED2, CLIC5, CNNM1, CNOT7, CTSZ, CXCR1, CYB5R1, DBN1, DEFB1, DHX9, DPM2, DYNLRB1, DZIP1, E2F8, ERI1, EXOC1, FCGR1A, FSD1, FYCO1, GATA2, GSTZ1, INPP5K, ITGAM, KCNJ11, KEAP1, MAP3K10, MEF2C, MOBP, MYH9, NCAPH, NRG1, NUMA1, ODF2, P2RX6, PCBD2, PCDHA8, PCMT1, PEAK1, PHKG2, PLCG1, PPARD, PPP1R16B, PRDM12, RAN, RNF175, RPL22L1, SAR1B, SCN4B, SLC18A2, SLC30A1, SLC35D4, SLC4A2, SMAD7, SPTBN1, ST6GALNAC5, STAG1, STAMBP, STARD9, STK16, SUFU, SYT16, TCN2, TFPT, TFR2, TGFBR2, TNIK, TP53BP2, TPM1, TRA2B, TRPV4, TUBGCP4, TWNK, YWHAB, YWHAE, ZNF385A, ZNF385C

Column: NIHMS1554664-supplement-Sup_DataSet_4.xlsx-GO_SCZ_FB-Unnamed_65
Genes (93): ADAM15, AHI1, APBB3, ARL6IP1, ATAD1, ATP6V1D, B4GALT2, BLM, CACNA1A, CHMP4B, CLIP3, CREB1, CRK, CXADR, DNAI3, DPCD, DPH3, ELF1, ENG, EPHA4, ERCC2, FGF2, FHL2, FLVCR1, GAK, GDNF, GGA3, GPR37, GRPEL2, HILPDA, HNRNPA1, HSD17B4, HSF4, IL5RA, IRF9, KANSL3, KCNA1, KCNG2, KIF3A, KLC1, KNL1, LRPAP1, MAPK14, MARS1, MINDY2, MTHFD1, MYLK3, NCBP1, NCF1, NCSTN, NDUFAF2, NRBP1, NTRK3, PCDHA7, PIH1D1, PKDREJ, PRMT1, PTK2B, PTPRA, PTPRC, RBL1, RC3H1, RGCC, RIC1, RNF43, RPAIN, RPL26, RPL9, RTCB, SCAMP2, SCN5A, SEC24D, SEPTIN7, SEPTIN9, SERPINE1, SHH, SHISA8, SKP2, SMG1, SRC, STAC3, STIP1, TBC1D14, TBC1D15, TMBIM4, TNN, TNNC1, TSHR, USP42, USP8, WFS1, ZBTB16, ZNF609

Column: NIHMS1554664-supplement-Sup_DataSet_4.xlsx-GO_SCZ_FB-Unnamed_66
Genes (94): AAGAB, ACOD1, ADAM12, ADGRB1, AFG3L2, AKT2, ANO1, APP, ASH1L, B4GALNT1, BAP1, CALD1, CALHM1, CAMLG, CAPN10, CATSPER2, CCND2, CCT2, CCT7, CDH16, CHRNA2, CHSY1, CORO1A, CPEB2, DBN1, DHX9, DPCD, FBXO9, FGF23, FSHR, GLI3, GSS, HNF1A, IER3IP1, IFNA7, IKZF1, IRS1, KANK1, KIF26B, KL, LAMP5, LTBR, MACF1, MAN1C1, MAS1, MEF2C, MELTF, METTL3, MOV10, MSX1, MTMR6, MYH14, NCBP1, NCK1, NDUFS4, NOD2, PCDHA5, PLXNB1, PPARGC1A, PREX1, PRNP, PSMA2, PSMC1, PTK2B, RAB3B, RAPGEF4, RGP1, RNF145, SAR1B, SCN5A, SHISA9, SIPA1L1, SLC2A1, SMAD4, SNAPIN, SOX1, SPTBN1, ST3GAL2, ST8SIA2, STK16, STK17B, SUN2, SYCP3, SYTL1, TFAP2A, TRAP1, TRIM6, TRMT1, TRPV1, USP46, USP6, WHAMM, YWHAG, ZPR1

Column: NIHMS1554664-supplement-Sup_DataSet_4.xlsx-GO_SCZ_FB-Unnamed_67
Genes (92): ABL2, ACIN1, AHCY, ARHGAP40, ARMC7, ATF4, B4GALT3, BDH2, C5, CIT, CLIP2, CNOT6L, CNTN2, CNTN4, CNTRL, CRH, CRTC1, CYP1B1, CYP27A1, DHDDS, DHX9, DOCK1, DZIP1, EEF2, ERBB2, FAM120B, FES, FGF7, GABARAP, GATA3, GPR161, GUCY2D, HIPK1, HMGB2, HSP90B1, HTR2B, IFNA14, IGF2BP3, KCNK2, KCNQ5, KIF15, KIF5A, KIT, LDHC, LMTK2, LPIN1, LRP2, MAGI2, MAPK14, MED1, MESP1, MLPH, MYO1A, MYO5A, MYOM3, NCK1, NOS3, NTRK1, OIP5, PCDHA4, PDCD6IP, PGPEP1, POLN, PRKD3, PSKH1, RANGAP1, RASA3, RFTN1, RINT1, RPS16, SERPINA12, SFN, SFPQ, SHPRH, SLC9C1, SNCG, SSB, SSPN, SUFU, SYTL1, TARBP2, TGFBR1, TNNC1, TNNT2, TOX3, TRADD, TRH, TRPV4, TUBGCP6, UBE2B, UBE2D3, UNC13D

Column: NIHMS1554664-supplement-Sup_DataSet_4.xlsx-GO_SCZ_FB-Unnamed_68
Genes (93): ACOT8, ACTR1B, ARFGEF2, ARHGAP1, ATG4D, AUTS2, BNIP3L, C2CD3, CACNA1A, CALHM1, CAPZA1, CASP3, CASQ1, CDK5, CDK5RAP3, CHD8, CXCL12, CYP19A1, DCC, DHH, DHRS2, DNM1, DNMT3A, DYNC1LI2, ENKUR, FBL, FLNB, GPI, GPLD1, GSK3B, HBA2, IFNA13, IGF2BP3, ITSN1, KIF6, KNSTRN, KYAT1, LAMA4, LLGL1, LRSAM1, MAPK3, MARK1, MMP24, MUC5B, MYH6, MYL12B, MYO5A, NDUFB6, NFATC1, NOD2, NTRK2, NUP42, NUP50, PCDHA2, PDE1B, PDE6A, PDZK1, PIGM, PIP4K2C, PKN3, PLGRKT, PPIB, PPP1CC, PPP1R15B, PTN, PYHIN1, RAB13, RAB23, RBBP5, RBCK1, RBP4, RELA, RGS13, RIGI, RNASEL, RPA1, RPS21, SEC13, SECISBP2L, SERPINE2, SFXN1, SMARCD3, SYT14, TACR1, TAMM41, TARBP2, TEK, TEKT1, TMEM108, TPPP, UBE4A, YES1, ZFYVE1

Column: NIHMS1554664-supplement-Sup_DataSet_4.xlsx-GO_SCZ_FB-Unnamed_69
Genes (92): A4GNT, ACKR3, ACTA1, ADAM17, ARL6, ARPC4, ATP8A2, BBC3, BBS4, BCL2, BMPR1A, BMPR1B, C12orf76, CASQ2, CCNT2, CCSER2, CD1D, CH25H, CIAO3, CITED2, CLPX, CNN3, CTSC, CYLD, DENR, DNER, DOCK4, DRD2, F11R, GATA3, GLRA1, GLRX3, GRB2, HERC4, HNRNPD, HOXA1, IFNA17, ING2, IRF3, KCNJ10, KIF3B, KIF7, KMT2A, KTN1, LARP4, LPO, LRP1, MEAF6, MTUS1, NCBP1, NUP42, NYAP1, ODAD2, PCDHA1, PDCL, PI4KB, PIK3R1, PPIA, PRDX3, PRR12, PSMD9, PTK2B, RAE1, RASA3, RPS19, RPS7, SETD6, SH2D3C, SLC22A1, SLF2, SNAPIN, SNRNP70, SPTAN1, SPTBN1, SRF, STAT1, STEAP1, STIMATE, STX17, SULT1B1, SYK, TBC1D4, TERF2, TGFBR2, TMCO6, TMED3, TMEM120B, TNNI3K, TRAF3, TXN, USP29, VPS4A

Column: NIHMS1554664-supplement-Sup_DataSet_4.xlsx-GO_SCZ_FB-Unnamed_70
Genes (93): ABHD2, ACKR2, AHSP, AKT3, ARL13B, ARPC1A, B4GALT6, CASP9, CD1A, CDC16, DDX49, DENR, DHX35, EGF, EPRS1, EPS15L1, FGF21, FLT3, FXN, GFRA3, GJA1, GOLGA2, GSK3B, GTPBP4, HNRNPK, HTR1A, IFNA4, IFT172, IGFBP2, ITGB1, KCNJ11, KCTD10, KDM3B, KIF13A, LRP4, LRRC4, LRRTM2, MAPK8, MED28, MLPH, MYH1, MYO1A, MYO1C, NCBP1, NDUFB8, NKX3-1, NPPA, NUBP1, NUMB, NUP155, PCBP2, PCDHA13, PDE6B, PIP5K1A, PRKCI, PSMD3, PTEN, PTPN11, PYCARD, RELN, REST, RFC3, RIPK1, RPL38, SENP2, SF3A2, SFXN1, SHC1, SLC12A5, SLC27A2, SLC29A1, SLC9A4, SNAP47, TACR3, TBC1D2, TICRR, TLN1, TLR9, TMEM108, TMF1, TNFSF13, TRAF2, TRIB3, TRIM32, TSPAN14, UBE2B, UBE3B, UCP3, UMOD, USP5, USP6, WNT5A, XRCC6

Column: NIHMS1554664-supplement-Sup_DataSet_4.xlsx-GO_SCZ_FB-Unnamed_71
Genes (92): ANK2, ARL3, ASAP1, ASIC2, ATP5IF1, B2M, BAG2, BCL6, C1QBP, CACNG2, CALR, CAPZA1, CCL21, CD1C, CDK18, CHMP4B, CHRNA10, CRYAB, CTNNAL1, CYB5R2, DCLK3, DNAI2, DRD3, DUS4L, EFL1, EFNA4, EGFR, EIF4E3, FKBP1B, FOXN4, GADD45A, GNA12, GNAT2, GNB2, H4C16, HDC, HES1, HID1, HMGCR, HNRNPK, HSD11B2, JAK2, JAM3, KAT6A, KCNA2, LCK, LSM14A, MACF1, MAG, MYO5B, NALF1, NR1H2, OAZ2, ORC3, P2RY1, PBLD, PCDHGC3, PGK2, PHF19, PHLDB2, PLXNB2, PNPT1, PSMD11, PTK2, RAB11FIP5, RAB5A, RBM4, RNF144A, RNF2, RNF8, RPL37A, RXYLT1, S100A9, SGK3, SLC2A8, SLC36A4, SMCHD1, SNCA, SORL1, SPRY2, SRRM4, SSB, SSH1, STAU1, TIMM50, TRIM24, TUBGCP2, UNC13B, USPL1, VPS54, XYLT1, ZMYND15

Column: NIHMS1554664-supplement-Sup_DataSet_4.xlsx-GO_SCZ_FB-Unnamed_72
Genes (88): ABITRAM, ACSBG1, ANK2, ANO3, ARHGEF2, ARK2N, ATP6V1G1, BBS7, CACNA1B, CACTIN, CCL2, CD1B, CFAP53, CLIP1, CPD, CSNK1A1, CTSL, CUL9, DHX9, DNAJB1, DNAJB8, DYSF, EFNA4-EFNA3, EIF5A2, ENAH, EPB42, EREG, GBA1, GLI1, GOT2, GREM1, GRIK5, HBA1, HIP1R, HNRNPA1L2, HTR1A, ID2, JPH3, KAT2A, KIF23, KIFC2, KPNA1, LRRTM2, MGAT2, MRTFA, MYO9B, MYOT, NCOA1, NCOA3, NOVA1, NPHP1, NQO1, NRBF2, NXN, PCDHGC5, PIK3R1, PITPNA, PNMT, POMC, PPARG, PRKCD, PTAFR, PTCD1, RCVRN, RICTOR, RIPK2, RPL12, RPL4, RPN2, RPS6KA1, SLC23A1, SLC26A7, SLC2A1, SLC9A9, SLC9C1, SMTNL1, SORL1, SPDYE1, SSB, STXBP5L, SUPT7L, TAF3, TBC1D5, TBK1, TPGS1, TXNL4B, VAPA, VWA8

Column: NIHMS1554664-supplement-Sup_DataSet_4.xlsx-GO_SCZ_FB-Unnamed_73
Genes (90): ABAT, ABCC1, ADRA1A, ANKRD1, ANKRD2, ARL2, ATF2, AXL, BBS12, BPNT2, CAMKV, CANT1, CASP2, CD1E, CNN3, CPE, CPLX2, DAG1, DENND4C, DHH, DHX38, DLX1, DMRTC2, DNAAF4, DNAJA1, ECT2, EFNB2, ELMO1, EXOSC3, FAF2, FBN2, FTH1, GCG, GJA10, GPS2, GRIN2B, HDAC5, HNRNPA1L2, HTR7, IFT20, IKBKB, INPP5E, IQCF1, ITPKB, KANSL1, KIF5C, KLC1, KLHDC3, KPNA3, LLGL1, LONRF1, LYN, MICALL2, MYO1D, MYOT, NDUFV1, NOLC1, NRGN, PARN, PCDHGC4, PDGFD, PIGZ, PKD2, PPP3R1, PREB, PRPF31, RAN, RANBP1, RMI1, RPL15, RPL3L, SGK1, SLC25A20, SLC8A1, SMAD2, SMURF2, SOCS3, ST14, SYNE1, TBC1D16, TDG, TMEM127, TPBG, TRPV4, TUBG1, UBE3A, USP30, USP37, VPS51, WNT11

Column: NIHMS1554664-supplement-Sup_DataSet_4.xlsx-GO_SCZ_FB-Unnamed_74
Genes (85): ACTR1A, AFMID, AIMP2, AKAP9, ALG2, ATM, ATP8B4, CDK5, CPEB2, CPZ, CSNK1A1, DNAJA1, DNAJB1, DRD2, DYNC1I1, DYNLRB2, EIF3K, ELL, ENY2, ESPL1, FER, GDAP1, GRIN2B, HUS1, IGFBP5, IRAK2, ITGB1, LBR, LMBRD1, MAP3K12, MAPK3, MED1, MED28, METTL21C, MPRIP, MST1, NCF1, NDUFV2, NEK6, NHERF1, NPM1, NQO1, NUP210L, PARN, PCDHAC2, PIKFYVE, POFUT3, PPL, PPP1R1B, PSMD14, PTEN, PYROXD1, RB1, RGS2, RICTOR, RPL13A, RPS6KC1, RTTN, SAXO6, SCARA5, SDK1, SELENOS, SERPINE2, SH3RF1, SLCO4C1, SORCS3, SPRED1, SRMS, STAT3, STK3, SYBU, TAF7, TBC1D10A, TBC1D32, TENM4, TRDMT1, TRIP6, TRPV1, TXNDC2, TXNL4A, UNC119, USP46, WIPF3, YWHAB, ZNF593

Column: NIHMS1554664-supplement-Sup_DataSet_4.xlsx-GO_SCZ_FB-Unnamed_75
Genes (84): ALG2, ALG5, AMH, ARL3, B4GALT1, BBS4, BRIP1, CALD1, CATSPERD, CCT4, CRBN, CREB1, DAPK3, DERL1, DHX38, DISP2, DNAJB1, DOC2A, DRD1, FCER1G, FIP1L1, GALNT11, GAPDH, GATA3, GEMIN7, GOLGB1, GOT1, GSR, HJV, IGF2R, INPP5D, ITGB1, KCNC1, KCNJ8, KDM3B, KIF5B, LMTK2, MAX, MRPL58, NAA40, NAMPT, NBN, NDUFS5, NEK9, NLK, NMT1, NMT2, NMU, NPM3, NPTN, NUTF2, OR56A1, PARK7, PCDHAC1, PDCL3, PDPK1, PENK, PHETA2, PIP4K2A, PPARGC1A, PSMD9, RASGRP1, REEP2, RNASEL, RPL35A, RUVBL2, SDK1, SERBP1, SGSM3, SH3RF2, SLC29A2, SLC39A10, SNCA, SPAG16, STAT5A, SYBU, SYNJ1, TAF10, TBC1D14, TRPC4, TUFM, USP15, VIPAS39, WARS1
